Paper: PMC13744131
Gene lists read by software from the paper's tables and supplementary files (Rummagene). Names were converted to human gene symbols, whatever the organism studied; row order is not kept.

Column: 40104_2026_1526_MOESM1_ESM.xlsx-Table_S4-Table_S4_Conserved_and_species-specific_expression_genes_across_cell_types_in_different_species
Genes (227): ADAT2, SLC38A2, CMAS, KIF21A, ASB2, CDKN1A, MGAT4A, CHGB, CHAC2, TOPAZ1, DNAJB14, AFG2A, GLUL, CRISP2, TJP3, GPR160, RSPH9, MEI1, CAMK1, MSTO1, PCYT2, EDIL3, PDIA5, ARID3A, SGCA, C1QC, TKT, ARPP21, CLSPN, GRK5, BRI3BP, HIP1, ODF2, ACTL6A, PTCH2, USP46, PTPRT, GCC2, IL5, TMEM64, SAYSD1, CDK1, PHF2, ADCYAP1R1, MAF1, MANEA, PCGF3, KIF27, AQP5, KRT12, SCUBE1, KLB, ADAMTS17, ZUP1, CCNO, MORF4L2, G2E3, APLP2, XRCC6, EXD2, TIPE1, NUP210L, SLC38A7, IFI6, TMEM53, SALL4, PIGK, ISG20L2, FBXO9, SYCP2, SLC26A11, PARP12, ENTREP2, GAPDHS, CNTN4, CEP152, DCLK1, NRAP, QPCTL, SPATA6, SLC9D1, SNAI1, GARNL3, UNG, PLCH1, RAB26, RARRES1, SURF6, TFCP2L1, CIB2, MYO3B, SLC28A2, ARIH2, TEKT2, MFAP2, HOOK1, LBX2, LRWD1, SYK, PITX2, PPTC7, UAP1, NEBL, ZNF395, DYRK3, PDZD2, DLK1, SOBP, UNC80, EFNA5, CSAD, THSD4, ZC3H12D, TMC7, TRAPPC6A, CLMN, NPTX2, TSC22D4, TFPI, ZCCHC24, CEP250, ASZ1, MCF2L, SNAPC1, SNRPD1, PLAU, CDC42EP1, FBXO43, LAP3, STMN4, ALCAM, TRIP13, BMP4, CCR4, SPATA22, ZFP64, ARL2BP, TNN, PRPH, TPP2, DSP, SMC1B, CLGN, PHF19, EIF4EBP1, DRC11, GTF2A2, KHK, PDCL2, PROCA1, NANS, TEKT1, TSSK3, TMEM158, SEMA6B, SPATA18, SSX2IP, WDR17, PPM1L, TSPAN1, ARHGAP6, SPINT2, SNX14, CLDN12, CHCHD4, GAPDH, HORMAD1, CAPZA3, TNFAIP6, CRIM1, ADGRL3, DIAPH3, AK2, FBXL13, UPP2, TNNC1, METAP1, RANGAP1, PIWIL1, NOL9, AFF2, CORO2A, POLDIP3, TSNARE1, DMRT1, PAQR7, PCOLCE2, EXOC6B, NEU3, MAP9, ADAMTS10, ZNF689, IFFO2, BTBD17, NEURL1, SNX8, TENT5D, MORN3, CKMT2, KIF2C, RNF128, PANK1, TMPRSS2, MCM2, CCDC88A, SLC35F5, TM9SF3, JADE3, UTP20, AKAP1, CCNG1, TADA2A, GJC1, ADCY3, ABHD14A, ERAP1, CD226, TNIP3, IRS1, TIFA, GSG1, HES1, STRA8, GADD45G, KMT5C, TMEM132C, TSC22D3

Column: 40104_2026_1526_MOESM1_ESM.xlsx-Table_S5-Unnamed_2
Genes (65): JAM3, GJA1, NEGR1, PTN, TGFB1, COL4A2, PCDHGC3, HGF, CDH2, COL6A2, NRG4, TENM2, EFNA5, CNTN1, SLIT2, LAMA5, NTF3, GCG, PSAP, CD99, NCAM1, JAG1, LAMB2, COL1A2, FN1, JAM2, TENM4, FGF10, APOA1, TNC, TENM3, SEMA5A, PECAM1, LRRC4C, CADM1, NRXN3, GAS6, LAMC1, FGF18, SEMA4D, PROS1, COL1A1, BMP6, SEMA3C, CDH4, APP, THBS1, JAG2, PPIA, COL4A1, BMP5, CDH5, MPZL1, NRXN1, COL9A1, LAMB1, SEMA6A, RELN, PTPRM, LAMA4, WNT5B, PTPRS, LAMA3, COL6A3, CDH15

Column: 40104_2026_1526_MOESM1_ESM.xlsx-Table_S5-Unnamed_3
Genes (62): PLXNB2, CDH5, RORA, GPR37, JAM2, VLDLR, PLXND1, CADM1, NOTCH2, NCAM2, CDH15, GJA1, PLXNB3, NRCAM, SORL1, ADGRL2, ABCA1, NECTIN3, ERBB4, BSG, CNR1, CDH2, CD99, MET, CLSTN2, AXL, ADGRG6, PTPRF, JAM3, EPHA5, NR1H3, MPZL1, TNFRSF21, FGFR2, PCDHGC3, ROBO1, EPHB2, PECAM1, LRP8, LRRTM3, NEGR1, FZD3, EPHA4, NTRK2, CD74, LRRTM4, EPHA3, RORB, CLSTN1, NLGN1, PTPRM, NCAM1, ROBO2, PLXNA4, GLP2R, SDC3, SDC2, CD47, PPARA, ADGRL3, CDH4, NUCLEOLIN

Column: 40104_2026_1526_MOESM1_ESM.xlsx-Table_S6-Table_S6_List_of_genes_associated_with_Branch_1_and_Branch_2
Genes (251): ATP6V1C1, SAMD4A, EIF5A2, HINT3, SRPRB, RIMKLB, UFSP2, AURKAIP1, SRP54, ATPAF1, ATMIN, EEF1D, YWHAZ, CDKN2AIP, KIFAP3, ZBTB20, ALDH3A2, BZW1, KIF1B, NDUFA2, POLR2I, SMAD1, PITRM1, TMX4, PPP6R3, GPATCH2L, PSPH, WDR26, PPM1G, CUL1, ZCRB1, TBC1D5, TOR1AIP1, ZFAND4, PRDM5, MRPL18, HAT1, OLA1, STK3, DYNC2LI1, MEST, DRG1, AFF4, PLEKHA1, PHF20, POLR3C, JMJD4, ZBTB10, ARID2, CLDN12, TMEM120A, EIF4E, MAPRE3, ATAD2B, RO60, ATAD1, ETNK1, CCNH, PLBD2, MAPT, UBE2J1, MAPK8, NCBP2, NFATC3, ADIPOR1, GLRX5, CCDC90B, CRLS1, KIF2C, KIF5C, GSKIP, CKAP5, BRI3, PGGT1B, SNX9, PCMT1, UTP18, ZCCHC7, USP34, NFKBIB, WSB1, PPP1CB, SRI, ISCU, MRPS25, AASDHPPT, HMGN1, SOX6, KPNA3, PDXDC1, ACYP2, NDNF, SART3, NOAZFP, FER, RNF114, AGPAT3, FBXO3, MPC2, URI1, DERA, ELL, DSTN, TTC29, COMMD3, FBXO34, FLT1, CARS2, RNF138, SPIRE1, CEP170, MGMT, PRKCZ, GTF2H5, AXDND1, CCDC91, SUN1, KPNA1, MYCBPAP, USP7, EIF4G1, TES, ICA1, OGA, ARF4, TMA16, COPS7B, FSD1L, DAAM1, WDR1, SMCHD1, TWSG1, BAG1, AMFR, CTNNBIP1, IGSF11, NELFE, SSX2IP, STX8, USP14, LPP, CEP112, RPF2, CEP135, DNAJA4, RIBC2, CEP76, HDAC11, EXOC6B, SPAG17, MRPS30, SENP2, CALCOCO2, EIF2B4, RPS14, CFAP45, UBE2D2, UNC79, SLIRP, CREB3, WDR43, CORO1C, DDX52, BNIP3, SURF2, FAM76A, SARAF, PCYT2, SPATA20, PTK2, EDRF1, PXK, GPN1, DNPEP, RANBP17, RAD51C, USP37, IPO8, TGFBR1, PSMG2, COQ6, COXFA4, HSD17B12, DIS3, CDC45, NDUFB6, ISG20L2, HOXD8, CCDC50, ACOT13, MTIF3, CCSER2, MYL6, TFAM, NDUFA8, DUSP23, LTN1, SPATA6, AKTIP, GSTK1, RAD23B, ELAVL4, TBCK, RSBN1L, TFDP2, ATF2, CEP152, GHITM, DGAT2, NBR1, PRKAR2A, MAPKAP1, NRDC, UXS1, UBXN11, LSM12, NDUFA5, HIBCH, HIBADH, SESN1, NOL10, METTL6, CWC15, CAPZB, SPTLC1, RNF11, NUP98, PMS1, SHARPIN, OSGIN2, ZEB1, CEP162, CCT2, CPSF3, SMAP1, ZC3H14, NCOA4, DNAJC24, DPY19L1, WASF1, GNAI2, IPO5, NEDD1, RAP1B, DYNLL2, AMN1, XRN2, IFT172, CCDC66, AGPS, WDR45B
